Paper: PMC4437291
Gene lists read by software from the paper's tables and supplementary files (Rummagene). Names were converted to human gene symbols, whatever the organism studied; row order is not kept.

Column: srep10232.nxml--Gene
Caption: SNP, ARNTL (1 SNP), ARNTL2 (1 SNP), RORA (2 SNPs) and RORB (2 SNPs) (**Table 2**)  Nominal associations of the genetic single-marker analysis of circadian genes and Seasonal Pattern (SP) in Bipolar DisordersNPAS2CRY2ARNTLARNTL2RORARORB
Genes (6): BMAL1, BMAL2, CRY2, NPAS2, RORA, RORB
